Paper: PMC8064065
Source: Rummagene, which extracts columns of genes from supplementary tables. Genes are given as human symbols even where the study used another organism, and not in the table's order.

Column: nutrients-13-01056-s001.xlsx-Figure_1-Figure_1; nutrients-13-01056-s001.xlsx-Figure_2-Figure_2; nutrients-13-01056-s001.xlsx-Figure_3-Figure_3
Caption: Click here for additional data file
Genes (10): C6, ID2, C3, C5, C4A, ID4, ID3, C2, C7, ID1
